Paper: PMC2790858
Source: Rummagene, which extracts columns of genes from supplementary tables. Genes are given as human symbols even where the study used another organism, and not in the table's order.

Column: bcr2414-S1.docx-0-
Caption: LD blocks for the SNPs within each gene are shown in Additional data file **1**  Additional file 1Word file containing a table that lists the LD blocks for the SNPs within each gene and the minor allele frequencies (MAF) for each SNP  Click here for file
Genes (6): IGF1R IGFBP5 IGFBP2 IGFBP1 IRS1 IGF1
